Paper: PMC8492395
Source: Rummagene, which extracts columns of genes from supplementary tables. Genes are given as human symbols even where the study used another organism, and not in the table's order.

Column: tcp-29-135-s001.xls-tcp-29-135-s001-Gene
Caption: than the AFR population. The information on all DMET SNP frequencies is listed in **Supplementary Data 1**  Supplementary Data 1Affymetrix DMET SNP frequency results in Korean population
Genes (227): PGAP3, CYP4F8, ADH7, COMT, CYP11A1, CYP3A7, ORM1, GSTM5, SLC7A8, CYP39A1, ALDH3A1, CYP2E1, PON1, CYP1A1, SULT2A1, CYP2C8, SLC28A3, FMO4, RPL13, ATP7A, NAT2, CHST3, SLCO1B3, SULT1B1, ABCB11, ORM2, CYP24A1, CYP11B1, CYP2F1, ADH1B, CYP21A2, GSTO1, ADH1C, NR1I2, GSTM4, VKORC1, QPRT, SLCO5A1, PON3, CYP2A6, DPYD, CES2, EPHX2, ALB, ABCC8, MAOA, G6PD, CYP1A2, CYP3A43, SLC7A5, NR1I3, CYP2A13, SGF29, GSTT1, CYP2A7, ABCC5, ADH5, SLC15A2, UGT1A4, SLCO4A1, ALDH2, CHST10, CHST13, CYP27A1, CYP4A11, SLC22A6, CYP26A1, CYP8B1, ABCC3, TPSG1, SULT1C2, UGT2B7, UGT2B17, CYP4B1, ABCC2, FAAH, CYP17A1, SLC28A2, SLC22A3, UGT1A5, CBR1, SLC7A7, CHST2, CYP2S1, PTGIS, SLC19A1, SULT4A1, HNMT, APOA2, ADH1A, SULT1A2, SERPINA7, UGT2A1, CYP2C9, ARSA, ABCG1, SLC22A2, CYP3A5, TBXAS1, CYP4F12, SLC22A4, UGT1A9, SLC10A2, SLC22A13, SLC15A1, SLC5A6, ALDH1A1, UGT1A3, POR, CDA, NR3C1, HMGCR, AHR, FMO1, SLC10A1, FMO3, SLC22A11, UGT2B15, SLC22A1, UGT1A1, UGT1A6, SLC22A14, CYP51A1, NQO1, CYP7A1, AKAP9, CYP4F11, ABCC6, SULT1C4, CHST4, ABCB4, SLC22A7, CYP46A1, SLCO2B1, ADH6, CYP4F2, EPHX1, CYP26C1, XDH, CYP7B1, GSTA2, PRSS53, GSTA5, CYP11B2, ABCB1, UGT2B4, SULT1A3, NNMT, ABCC9, AOX1, CYP2D6, GSTA1, MAOB, SULT2B1, GSTP1, ATP7B, SLC22A12, ADH4, RALBP1, UGT8, CHST1, SLC13A1, SLC29A1, TPMT, ABCC4, UGT2B11, CYP20A1, METTL1, SULT1E1, GSTM1, CHST7, CYP4Z1, PON2, SLC28A1, CYP3A4, PPP1R9A, CYP4F3, UGT1A10, SULT1A1, TYMS, NAT1, SLCO1B1, CYP1B1, SLC29A2, CYP2C19, GSTA3, ABCG2, SPG7, GSTM3, ALDH3A2, SLCO3A1, CYP19A1, UGT1A8, CHST11, CROT, SPN, FMO2, FMO5, CHST8, PPARD, GSTZ1, CHST6, SLC6A6, PPARG, ARNT, UGT1A7, RXRA, MAT1A, SLC22A8, ABCC1, CYP2B6, GSTM2, PNMT, CBR3, SLCO1A2, CYP2C18, SLC16A1, GSTA4, SLC25A27, CYP27B1, CYP2J2, UGT2B28, GSTT2, CHST5, SLC22A5, DCK, CHST9
